Source: Rummagene, which extracts columns of genes from supplementary tables. Genes are given as human symbols even where the study used another organism, and not in the table's order.

Genes (8): ATP9A, CUX2, FRMD4A, FTO, GALNT2, GNG12, KIF26B, VGLL4
Column: ehp.1307892.nxml--Nearest_gene
Caption: to the 23 novel CpG sites confirmed at the site level or gene level (**Table 3**)  Novel CpG sites confirmed at the site or gene level.aGNG12LOC284998VGLL4FRMD4ACUX2MEG3FTOATP9AGALNT2KIF26B

Paper: PMC4181928
